Paper: PMC3470785 (part 7 of 18)
Gene lists read by software from the paper's tables and supplementary files (Rummagene). Names were converted to human gene symbols, whatever the organism studied; row order is not kept.

Column: NIHMS377161-supplement-14.pdf-125-MXRA5
Genes (25): ABCB7, ABCC3, ADH1B, ALDH1B1, AP1S1, BUB1, CDKN2A, CTNND2, GATA3, GPR37, ICE1, OSBPL3, PAK1, PDLIM3, PGF, PIGH, PML, PPP2R3A, SLC1A4, SOCS5, STAM2, STK16, TGFB1I1, TMEM47, TST

Column: NIHMS377161-supplement-14.pdf-126-KIFC3
Genes (29): AKR1C2, CBLB, CCHCR1, CES2, CETN3, CXCL12, CYB561D2, DOK4, EYA2, FBP1, FTO, GATA2, HMMR, KIFC1, MOXD1, MTF2, NCOR2, NKX3-1, PDE4DIP, PIGK, PRKCB, PRKCI, PTP4A3, PTS, RIN2, SERBP1, SLC19A2, SLC35D1, TFPI

Column: NIHMS377161-supplement-14.pdf-127-SLC35D1
Genes (28): ABCG2, BTN3A1, CA11, CD24, CLEC2B, CSF1, DBP, EVI5, GAS2L1, GP1BB, IFFO1, MFAP5, MGAT3, MYCN, NCAPH2, NMNAT2, NTHL1, PHTF2, PRDX3, PSG6, REG1A, SEPTIN5, SERPINB9, SLC19A1, SOX13, SP110, TGFB3, TRIP11

Column: NIHMS377161-supplement-14.pdf-128-PLA2G4C
Genes (31): ADGRL3, ANXA7, BMAL1, BOLA2B, BTN3A2, CD44, CDC42EP2, CDT1, CEP57, CHST3, CORO2B, DCLRE1A, ERAP1, FRAT2, GRIA1, H2BC12, HMGN4, IL16, ING1, KRT16, MPPE1, PHLDA2, PMEL, PPP3CB, PRKAA1, PTCH1, RIPOR2, SFTPB, SOX10, VLDLR, ZC3H13

Column: NIHMS377161-supplement-14.pdf-129-LPHN3
Genes (29): ADRA2A, AP5Z1, ATP2C1, BRAP, C3AR1, DHTKD1, FKBP1B, GGT1, GGTLC2, GIT2, HOXA9, IKBKG, LEPR, MSC, NFE2, NRXN1, OCLN, PUF60, RELA, RHOD, RIT1, SEC31B, SELPLG, SLC16A1, SLIT2, SPC25, SPP1, TGFB2, TSPAN5

Column: NIHMS377161-supplement-14.pdf-130-CFLAR
Genes (32): ABHD14A, ADARB1, AIMP2, APEX1, ASCL1, CARD10, CASP1, EPOR, EWSR1, FAP, FBXL4, GART, GATA6, GSK3B, IDO1, KCNMB1, KDM4C, MAGEA3, MRPS12, NCF2, NFKBIL1, NPPA, NRXN2, ORC3, PARP3, PFKFB2, SHMT1, SOCS1, STAT1, UBE2E3, VEGFC, ZNF268

Column: NIHMS377161-supplement-14.pdf-131-CD247
Genes (22): ABCA2, CCL19, CTSV, CTSZ, CYP4B1, IDH2, IGFBP3, KCNH2, LAMA4, MAGOH, MPZL1, NOS2, PARD3, PGM3, PRKCQ, RAPGEF3, RND1, SLC11A2, TAF5, TPSAB1, TPX2, ZNF589

Column: NIHMS377161-supplement-14.pdf-132-SH3GLB1
Genes (30): BIN1, DCTD, DYRK3, EFNA3, HIPK3, HNRNPH3, HSPA1L, INVS, ITGAX, KCNJ13, LAMA5, ME2, MOBP, NLRP1, PDLIM3, PLA2G4A, PLP1, PMP22, PNN, PRM2, PSG1, PSG9, RDH5, RGS20, SHOX2, TBC1D22A, TLR1, TM7SF2, TRA2B, TRIM31

Column: NIHMS377161-supplement-14.pdf-133-BAT3
Genes (26): ABCC8, ADSL, AKAP17A, B4GALT3, BMPR2, CHRNA3, CMC4, FHL1, FLT1, GRM4, HSP90AA1, IRX5, KCNF1, KCNK2, KLRG1, MAGEA10, MR1, MSMB, PCDH11X, PCDH11Y, SP100, SYN2, TAPBP, TNFAIP8, TRIM33, TRIOBP

Column: NIHMS377161-supplement-14.pdf-134-REM1
Genes (27): BCL11A, CCKBR, CLK4, CSF2RA, ELF2, FGF5, FLT4, ING1, LILRA4, LY9, NPRL2, NR5A1, PDE4DIP, PTGER3, PTGES, RASSF9, RBBP4, RBP3, RUNX1, SCN2B, SGCD, SLC22A6, SWAP70, TEKT2, TNFSF13, UTY, XDH

Column: NIHMS377161-supplement-14.pdf-135-SCTR
Genes (28): ADGRA3, ALPG, ANXA2, ATP5MG, BARX2, CDK11A, CHEK2, DNTT, ERAP1, FABP6, GATA1, JTB, MFAP3L, NONO, NR6A1, ODF2, PCYT1B, PI4KB, PLCB2, POU3F1, PSMD4, RO60, SERBP1, SLC11A1, SLC24A1, TANK, TNFRSF10C, TUBD1

Column: NIHMS377161-supplement-14.pdf-136-MFAP3L
Genes (28): ALDH3A2, ASMT, AVIL, CDH8, CFLAR, CSF1, CTAG1B, CYP4F8, EIF3K, FAM120A, FN1, GBX2, HLA-G, ICA1, INHBA, KCNQ2, NQO1, NR2C1, NRP1, NUDC, PQBP1, PRKDC, RALGPS1, SKP2, TRIM10, TRIM27, TTLL5, VEGFA

Column: NIHMS377161-supplement-14.pdf-137-LIMK2
Genes (26): AKAP1, ARID1A, CCIN, CDH6, DTNA, FBXO9, FLT3LG, FUT2, GGA2, GPER1, HNRNPH3, KLHL20, LST1, MFGE8, MPZL1, NKX2-1, PPARD, RAP1GAP, RHD, SEC31A, SYNGR1, TACR1, TP53I3, TTC39A, UBXN1, ZSWIM8

Column: NIHMS377161-supplement-14.pdf-138-PCDHAC2
Genes (6): CACYBP, CLDN14, CPT1A, DLG4, NRTN, SLC43A3

Column: NIHMS377161-supplement-14.pdf-139-CFDP1
Genes (29): CA12, CASP9, CDC14A, CLEC11A, CNGB1, CSE1L, DAB2, DDR1, DLC1, DTNA, ESR2, FPR2, GRB7, GRIN1, HLA-DQB1, LGALS8, MLX, MXD4, NCR3, PSIP1, PSMA1, PTGIS, RGN, RNF24, SPINT2, TCF3, TRAM1, TRIM5, TUB

Column: NIHMS377161-supplement-14.pdf-140-LILRB3
Genes (29): AASS, ACVRL1, ARHGAP32, CALCOCO2, CNOT4, CTBP2, CTNNA1, DDX49, ELF3, ENPP2, FLI1, HFE, KDM3B, MASP2, MCAM, NRP2, PEBP1, PLAUR, POSTN, RAB11FIP5, RAD17, SAR1A, SIVA1, SLC16A7, SLC8A1, SSX2IP, TRIM14, TRO, ZEB1

Column: NIHMS377161-supplement-14.pdf-141-TP53TG1
Genes (23): AQP4, ASAH1, ASPH, BLK, BMAL1, CAPN3, CD44, CEP250, COL4A6, FASTK, FDFT1, GRM1, GSTM4, GYG2, IL13RA1, JTB, PDX1, POU5F1B, RAB27A, RNF6, RTN4, ST3GAL6, TAGLN2

Column: NIHMS377161-supplement-14.pdf-142-MCM7
Genes (29): ALDH3B1, CLIP2, CLTB, EGFR, FGF18, GCNT2, GPAA1, GTSE1, HSPA4, IL6ST, KCNG1, KHK, LAMA4, MCAM, MGAT2, MGLL, NCK1, NKX2-1, PML, PRUNE1, RGS14, RIMS3, ROR1, SLC6A6, SP100, TBCD, TLX2, TPM1, TRIM14

Column: NIHMS377161-supplement-14.pdf-143-PPCFKDLHGA1
Genes (17): CD47, MAP4K5, MLLT11, PCDHGA1, PCDHGA2, PCDHGA3, PCDHGA4, PCDHGA5, PCDHGA6, PCDHGA7, PCDHGA8, PCDHGA9, PCDHGB1, PCDHGB2, RPL3, STK3, SUMO1

Column: NIHMS377161-supplement-14.pdf-144-PBX2
Genes (25): ACTN1, AKAP7, AR, CD84, CNGB1, CNTN1, COL3A1, CSRP2, DOK1, EDA, FUT5, GALR2, GH1, HLA-DOA, HTRA2, JAK3, KDM5B, KITLG, LILRA2, LILRB3, MYO7A, PAX4, SF3B1, SLC9A2, UTY

Column: NIHMS377161-supplement-14.pdf-145-PCDH11Y
Genes (27): ADAM7, BMP7, BTN2A1, CACNA1G, CDK7, CFLAR, CSF2RA, CTNND1, DGKA, FGFR4, GRN, GYG1, HESX1, HFE, KCNJ5, NRF1, PDE4B, PIK3CD, PTBP1, PTCRA, PTGER3, RAD17, RAE1, SH3BP2, TBX1, UBC, ZNF638

Column: NIHMS377161-supplement-14.pdf-146-HFE
Genes (22): ALDOB, B3GALNT1, CASP1, CHN2, COL13A1, FGFR2, GGT1, GLS, HFE, IER3IP1, ILF3, LEPR, MCAM, MYCN, NDUFB7, NR6A1, NSMCE4A, PATZ1, RET, RNGTT, TACC2, VCX2

Column: NIHMS377161-supplement-14.pdf-147-SSX4B
Genes (23): ADRA1A, ATOSB, BMP4, CCRL2, CDK14, DPP4, EIF3B, FGF18, FUT6, KCNJ4, KCNQ2, KIF2C, MAPK11, MSH6, NKX3-1, RAB14, RECQL5, RGS6, ROCK2, RTN4, SERPINB6, SULT1C2, TYRO3

Column: NIHMS377161-supplement-14.pdf-148-HLA-G
Genes (26): BABAM2, CACNA1C, CD46, EGFR, ETV4, GUCY1B1, HAP1, HLA-G, HPGD, ITGB3, KLF6, LMOD1, LST1, MAPRE2, MRPL9, NPAT, PDE4A, PDLIM4, PRB1, PSMD4, RB1, RPS10, SLC19A1, SNCA, URI1, VIPR2

Column: NIHMS377161-supplement-14.pdf-150-31
Genes (14): AKR1C2, CADM3, MAK16, MDFIC, NR3C1, PDLIM5, PRDX2, PTAFR, PTGDS, RNF114, SOS2, SSX3, TMPRSS2, VDAC2

Column: NIHMS377161-supplement-14.pdf-151-BBC3
Genes (30): BDH1, BLVRA, CACYBP, CD58, CLEC11A, COX11, FN1, HDAC6, HNMT, IQCB1, KPNA2, LSM5, MIOS, PDE4DIP, PSG3, PSMA1, PTEN, PTGDS, PTHLH, RPL4, SCP2, SLC25A17, SORBS1, SPIN2B, TBCB, TM2D1, TRO, VAMP3, VAMP4, ZNF551

Column: NIHMS377161-supplement-14.pdf-152-UBE2B
Genes (28): ATRN, B3GALNT1, CDKN2C, CFLAR, CHRNA3, DCN, EIF4A1, EPB41L3, FLI1, GINS4, GYPA, HFE, HLA-C, IDS, KCNJ5, LAT2, MFN1, MYOF, NECTIN1, NLRP1, NRP2, OVOL2, PTCRA, SERINC3, SRSF1, TNFRSF25, TNIK, USP4

Column: NIHMS377161-supplement-14.pdf-153-HFE
Genes (20): ARHGEF4, CASP10, CAT, CFB, CXCR4, DCN, GNB5, HLA-B, ITGB4, MERTK, MPL, PCDHA10, PCDHA3, PDE4A, PLAUR, PTGER3, PTMA, RAD52, SEZ6L, TRA

Column: NIHMS377161-supplement-14.pdf-154-MYH9
Genes (15): ARL6IP1, ARPC5, COL4A2, DYNC1H1, HNRNPA3, HSP90AA1, IGFBP5, ITGB1, NOLC1, PEBP1, PRRC2C, RAB7A, TPT1, UBR4, ZFP36L1

Column: NIHMS377161-supplement-14.pdf-155-LRPPRC
Genes (23): ACTG1, ATP6V0D1, CALM1, CD44, COL4A1, EXOC7, FAM168B, GLG1, H3-3B, MAPK3, MKI67, PNN, PTBP1, PXDN, RBM25, RBPJ, RPL7, RSL1D1, SMARCE1, TBC1D9B, TGOLN2, TOP2B, UBXN4

Column: NIHMS377161-supplement-14.pdf-156-TBC1D9B
Genes (20): ATP9A, C1R, CALD1, CAV1, CD44, COL6A1, CSNK2A1, CSNK2A3, GSE1, KMT2A, LMNA, MTUS1, MYL6, PEG10, PMPCA, POLDIP3, SPTBN1, STX12, TEX261, U2SURP

Column: NIHMS377161-supplement-14.pdf-157-TRIM27
Genes (23): ARID1A, ATP2B4, CBX5, EFR3A, FKBP9, GCN1, LSM14A, MCM4, PBX1, PHLDB1, PLEKHM2, POGZ, RBM12, RHOQ, RNF187, SDC2, SMG5, SUN2, TCTN3, TMEM183A, VPS39, XPO7, ZMIZ1

Column: NIHMS377161-supplement-14.pdf-158-RBM12
Genes (22): ACACA, AK2, ALDH1A1, ASXL1, CRKL, FBXO21, IFITM3, IL6ST, INTS1, KCTD12, MAP1B, MCFD2, OPA1, PIK3R1, PLPP3, PLXND1, PNISR, PREPL, PSME4, PTGDS, SERPINE2, TM9SF4

Column: NIHMS377161-supplement-14.pdf-159-MCFD2
Genes (24): ANKRD12, CHMP7, CLASP2, DST, FNBP1, GALNT10, GNG12, KHSRP, LPIN1, MAPK1, MIA3, MTDH, NRP1, NUP205, PIK3R1, PSMD14, QKI, RPL17, RTF1, SMARCA2, SRCAP, SRSF5, TMEM97, TXLNA

Column: NIHMS377161-supplement-14.pdf-160-NUP210
Genes (25): ACTG1, AMPD2, CLIP3, DESI2, FAM168A, GNS, KDM1A, KHNYN, LIMCH1, MXD4, MYH10, MYO1B, MYO1D, NUP210, POFUT1, RBL2, SCAP, SGPL1, SULF1, TMED10, TNPO3, TSLIG3A, TUBB, ZNF292, ZSWIM8

Column: NIHMS377161-supplement-14.pdf-161-EP400
Genes (19): CENPB, EMC1, GTF3C2, IP6K1, KIAA0930, NOTCH2, PCMTD2, PDCD11, PDLIM5, RBM38, RPS3A, SCAMP1, SEPTIN6, TCF4, TOR1AIP1, TRIM33, UBE3B, USP24, ZCCHC24

Column: NIHMS377161-supplement-14.pdf-162-LASS6
Genes (28): ACAP2, AVL9, AZIN1, CD59, CEBPB, COL5A1, DIP2C, DNAJC13, FAM89B, FN1, FYN, GPATCH8, KAT6B, KIFBP, LYPLA1, MICAL2, NBEAL2, NEDD4L, NIPBL, RMND5A, SETD3, SPRED2, SPTSSA, SUCLG2, TFE3, TNS2, TPM4, YTHDC1

Column: NIHMS377161-supplement-14.pdf-163-DIP2C
Genes (30): ARAP1, ATRN, BRD3, CAP2, CDC34, CTSZ, DESI1, FLAD1, H2AX, HPCAL1, KCTD2, LSM12, MEF2A, MXRA7, NEK7, PDE8A, PHIP, PICALM, PIP5K1C, RPL17, SCRIB, SMARCA4, SORL1, SPRY1, TMEM131, USP33, WEE1, ZHX3, ZNF24, ZNHIT3

Column: NIHMS377161-supplement-14.pdf-164-STK38L
Genes (26): AKT3, AQR, ARID5B, AUTS2, BTN3A2, CAST, CHD8, CHN1, DAZAP2, DTX4, ENDOD1, ERAP1, EXOC3, EXOSC7, HACD2, HIVEP2, HMGXB4, HNRNPC, MAP4, MRPS31, NEMP1, RBM34, STK38L, STX10, STX7, WWP1

Column: NIHMS377161-supplement-14.pdf-165-MAPK1IP1L
Genes (26): BABAM2, DHX30, EHBP1, ELN, EPB41L3, FKBP15, HLA-DQA1, LIMS1, LMF2, LRBA, MAPK1IP1L, MDN1, METAP1, PCCB, PIK3CB, PPM1H, PVR, RFTN1, RRAS, SCAMP5, SMURF1, SPARC, TBL2, TIPARP, TPM2, TSFM

Column: NIHMS377161-supplement-14.pdf-166-BICD2
Genes (19): ARHGAP19, BMERB1, CAMSAP1, DLG3, EIF3K, JMJD6, MFAP4, MICAL3, NUP160, PAPOLA, PHF2, PHLPP1, PIK3R4, PLEKHM1, RND3, RUBCN, TLN2, TUG1, TUT4

Column: NIHMS377161-supplement-14.pdf-167-RNF115
Genes (25): ABCA2, ANKS1A, C1orf216, CLEC16A, DAAM2, FTL, GAPVD1, MRTFA, NAB2, NCAPD3, PACS2, PLEKHG3, PPP1R16B, PRUNE2, RBBP6, SLC1A4, SORT1, SOS1, TBC1D2B, TCF7L2, TLE3, UBE2N, UBR2, YLPM1, ZEB1

Column: NIHMS377161-supplement-14.pdf-168-HEG1
Genes (28): AOPEP, APOE, ARHGAP45, B4GALT4, C2CD2, CDS2, CKAP5, DCUN1D4, FUBP1, LRP4, MAPKAPK5, MED20, MEGF9, NBPF10, PAQR4, PAXIP1, PIAS4, PLEKHG3, POLD3, RO60, RRP1B, SAMD4A, SLC25A46, SLC61A1, SUB1, SYNJ2, TPT1, ZDHHC18

Column: NIHMS377161-supplement-14.pdf-169-0
Genes (20): ABR, CBX7, CDK19, DCP2, DICER1, LRRC47, LYPD1, MISP, MSH5, MTREX, PDZRN3, PHF8, PXDC1, RPS6KA2, SEC23A, SLC38A10, SMC5, SMYD2, SUPV3L1, TTI1

Column: NIHMS377161-supplement-14.pdf-171-FAM172A
Genes (25): AHNAK2, ANGPTL2, APBB2, C2CD5, CAMTA2, CEBPD, CEMIP, COL6A1, EML3, EOLA2, FANCI, FBXO9, HIC2, LRRC8B, MARCKS, MGA, NACC2, NAP1L1, NCAPH, PAM, POLR2I, SGMS1, THOC2, TRIM37, VWA8

Column: NIHMS377161-supplement-14.pdf-172-PRKCDBP
Genes (29): ANKRD28, ARHGEF18, ATP2A3, ATPAF2, CD47, COBL, CREB3L1, CSNK1A1, DNAJC9, DPT, HAUS5, HEG1, NEDD4, NFIB, NFRKB, NTAN1, PABPN1, PHIP, PLXNA2, RO60, RPL5, RUSC2, SET, THUMPD1, TSR2, TTC28, WWC1, ZBTB22, ZC3H14

Column: NIHMS377161-supplement-14.pdf-173-TAF4
Genes (29): ACTR3, AIF1, ATG4A, ATP8A1, C2orf72, CAMK2A, COL4A5, DNAJC2, DNAJC9, GCSH, GOSR2, GSAP, MCAT, MED8, NEK3, OLFM1, OLFML2B, PRKCA, PSKH1, PTPN2, SNAI2, SQSTM1, STARD13, TIAM1, TNIK, TSPYL5, TSR3, UNC5B, ZNF473

Column: NIHMS377161-supplement-14.pdf-174-FBXL14
Genes (21): BICD2, C2orf72, CNOT9, DZIP3, FTL, GOSR2, GPX7, HOXA10, KATNIP, MAPK8IP3, PCNX1, RAD54L2, RIOX2, SEMA5A, SNRPB, SRSF8, SYP, TICAM1, TNNT1, TTC9, WSCD1

Column: NIHMS377161-supplement-14.pdf-175-DIDO1
Genes (24): ACTG1, ADCY1, AP3S2, ATP10D, CCDC85B, CCNA2, FAM234B, FBXL7, KNOP1, OTUD3, PIBF1, PLXNC1, RPL28, SARM1, SASH1, SH3PXD2A, SIK2, SMARCA5, SMC2, SVEP1, TFPI, TNRC6B, VPS13B, ZSCAN26

Column: NIHMS377161-supplement-14.pdf-176-SARM1
Genes (30): BAG6, CAMTA1, CDC50B, COL6A2, CTSB, DHRS1, DOP1A, EOLA1, FOXC1, JCAD, KRT10, MPP2, MTMR9, NEK1, NFIC, OARD1, PFAS, PGA5, RABGAP1, RAP1GAP2, RER1, SALL2, SHANK2, SNX13, STIP1, TOGARAM1, TRANK1, TRIM24, VAMP1, YBX3

Column: NIHMS377161-supplement-14.pdf-178-GTF2H5
Genes (26): ATP5F1C, CASP8, CLIC2, DHX57, DPY19L4, EDRF1, HNRNPD, IQCK, ITGA4, MAPKBP1, MTCL1, PDE4DIP, PGAP4, PLCB3, POM121C, PTPRD, RAB22A, RNASE4, RPN2, SNX1, STON1, TDRD7, TJP3, VSTM4, ZNF592, ZNF787

Column: NIHMS377161-supplement-14.pdf-179-MXRA8
Genes (27): CNR1, COL6A1, CREB3L1, DOCK3, ERCC2, FAM114A1, FAM149B1, MAPRE2, NFASC, NPAS2, NPTX2, NUDT21, PLPPR4, PPP1R7, PPWD1, RND2, RPL37A, RPN2, SATB2, SHC2, SNED1, SPDEF, STX2, TUSC3, VAMP4, WNT5A, ZNF862

Column: NIHMS377161-supplement-14.pdf-180-Unnamed_1
Genes (30): ADAM17, ANXA2, APOC1, ARPC2, CCNE1, CD3D, CES2, CLBA1, COPS6, DIAPH1, ERG, F2RL1, G0S2, GLCE, HSD17B8, LAMA2, LDHB, LIN37, NSG1, OSR2, PASK, PCGF2, PTPN18, RAB3GAP1, RECQL4, SGCD, SMAD6, SON, UBE2I, ZNF688

Column: NIHMS377161-supplement-14.pdf-181-EIF4E2
Genes (24): ALDH7A1, APLNR, ATP11A, CASP4, CBR4, CDC42BPA, CEP112, CLCC1, COL9A2, DHODH, EIF4E2, ICAM2, KLHL23, LOX, NADK, NBPF9, OIP5, RAC2, RPL14, SERPINB1, SMPDL3A, TPGS2, TRA2A, ZKSCAN4

Column: NIHMS377161-supplement-14.pdf-182-DNA2
Genes (25): ASAH1, DIPK1A, DLX5, ELOVL2, FCHO1, GLB1L2, GPRASP3, INPP5J, KANK3, KRT81, MED8, METTL3, MUC1, NUP50, PAMR1, PDLIM5, PMS1, RPL35A, SECTM1, SLC1A1, SOX4, SRSF7, TMEM151B, TOP3B, ZMYM6

Column: NIHMS377161-supplement-14.pdf-183-RBM4
Genes (24): ATP5F1A, GGA2, GNA11, IDUA, IFT27, KSR1, LAMP1, MASP1, MFAP5, MPPE1, MYO1F, NSUN5, PRPF40A, RBMX, RSL1D1, SMARCA4, SOX2, TCF3, TRIM66, TUBB4B, WSB2, XYLT1, ZNF276, ZNF638

Column: NIHMS377161-supplement-14.pdf-184-IPO9
Genes (21): ABHD5, ADAM12, CAMKK2, CAP1, CFH, CLMN, EBP, FLOT1, GTPBP3, HOMER1, HOXA11, HOXA5, IRAK3, KCND3, MET, NGDN, NOL7, PENK, STARD5, TCF3, WIPI1

Column: NIHMS377161-supplement-14.pdf-185-GRIK2
Genes (26): ACTB, BGN, CD47, COX7C, CSNK1A1, DHRS7, DNPH1, EEF1E1, EMP1, ENTREP1, H2AZ1, METAP2, MYBL1, NAP1L1, PNPLA2, PPP2R2B, PYROXD1, RBFOX2, RBM8A, SERPINA4, SMARCA5, SUMO2, SYNGR1, TCF4, THY1, TM2D1

Column: NIHMS377161-supplement-14.pdf-186-NKG7
Genes (29): CDK13, CHD5, COL4A6, COMT, CUX2, DOHH, ERC2, FAM169A, FOXD1, GGCX, GNA11, HLA-A, MAP3K9, MEGF6, MPPE1, NUP210, PAK5, PSMC3IP, RPGRIP1L, RPS20, RPS7, SETD4, SFTPB, TMEM259, TWF1, TWIST1, YPEL1, ZNF20, ZNF23

Column: NIHMS377161-supplement-14.pdf-187-ERAP1
Genes (30): CCDC22, CD7, CDC42EP2, CRYBG3, DGCR6L, DHX34, EFNA5, FUT9, GLIPR1, GNAL, GRIP1, GSN, IFI44, IFITM1, LAPTM4B, LIAS, MBD4, MYCL, NENF, NPR2, PARP2, PRRC2C, PTPRD, SFPQ, SSBP1, SUPT20H, TBC1D31, TMSB15B, TUBB2B, ZAP70

Column: NIHMS377161-supplement-14.pdf-188-FUT3
Genes (23): ARAP2, ATP5F1C, ATP6V0E1, BTD, CCPG1, EOLA1, EOLA2, FASTK, FUBP1, GNAS, LRBA, MAX, MUC6, NENF, NUDT13, PDE4DIP, PDLIM7, PKP2, RBM8A, RPL24, SHMT2, SOCS3, SRSF7

Column: NIHMS377161-supplement-14.pdf-189-CA12
Genes (28): ABCB9, CLN5, CTDSPL, CYP3A5, DKK3, DNAH17, DTNB, FTH1, GAL, HS6ST1, KLHL35, LMNA, LST1, MAP4K1, NFE2L1, NPFF, PAWR, PBXIP1, PCGF2, PDLIM4, PIN4, PPIL6, PRODH, PRRC2A, RPS14, TPP1, TRIM2, U2AF2

Column: NIHMS377161-supplement-14.pdf-190-ATP10A
Genes (25): ACAA1, CADM4, COPA, CSPG4, DDC, DPYSL4, EFCAB11, FGF18, GP2, HNRNPA1, HSP90AA1, IDH3G, IZUMO4, KLF12, KRAS, MAP4K1, NDRG2, NPRL3, PSMB1, RPL13, SFTPB, SYNM, THTPA, TMEM97, ZFPL1

Column: NIHMS377161-supplement-14.pdf-191-LOC441294
Genes (24): ALOX5, ATP1A3, CHAF1A, DCTN2, ERN2, GMPS, HMX1, HSP90AB1, HSPA12A, INSL3, MATR3, MBD2, MTMR6, MUC5AC, NOP2, PLGLB2, PRPF31, RGS12, RND2, SELENBP1, SFI1, SLC5A12, SPDEF, TFPI

Column: NIHMS377161-supplement-14.pdf-192-BIN1
Genes (30): ADAMTS2, ADCY10, ARSF, CACNG2, CEBPE, CFLAR, CMA1, ELL2, ETS1, EXOSC2, FHL1, FSHB, H2AC17, H2BC11, H3C11, H4C11, H4C2, HES2, HLA-C, IFI44, MACROH2A1, NAT1, PATJ, POU5F1B, QKI, RHOQ, SGCD, SLURP1, SNX1, SSTR3

Column: NIHMS377161-supplement-14.pdf-193-TNPO3
Genes (31): CCNT2, CD7, CLDN9, CMKLR2, COL8A1, CRHR1, CYP11B2, DRD3, FGF12, GPR3, H3C6, H4C2, HFE, HOXA1, HOXA9, KLHL4, MNX1, MOG, MYO1C, NIPAL3, NRP2, PAM, PHOX2A, RTN4, SNAPC5, SOX3, SSTR2, SSTR5, TEAD1, TNFRSF21, TPSD1

Column: NIHMS377161-supplement-14.pdf-194-4
Genes (26): ALMS1, BRCA2, CCNB1, CTTNBP2NL, CUX1, DIXDC1, DSTYK, FN1, GNA11, HNRNPC, LRCH3, MAN2B2, MEF2A, MUC3A, NEK9, PAPPA2, PATJ, PELO, PTBP3, SLC46A3, SMARCA4, SNTB1, USP19, WDR43, ZKSCAN1, ZNF266

Column: NIHMS377161-supplement-14.pdf-195-PLCH1
Genes (28): AHCTF1, ANXA11, ATP2C2, BICD1, BRWD1, CDK18, CTTN, DENND4A, EIF4A1, FAAP24, HSPB6, IQSEC2, KIAA1549L, MOB1A, MYO9B, N4BP2L2, N4BP3, NAAA, RRP15, SP140L, TOX3, TRIM33, UAP1L1, UNC13A, VPS13A, WTAP, ZBED4, ZNF75D

Column: NIHMS377161-supplement-14.pdf-196-ZNF204
Genes (25): AASS, ADAM10, ALPK3, CALD1, CALU, CDKAL1, GRHPR, HCN2, HNF4A, KCTD20, MED28, MUC3B, N4BP2L1, NALF1, PLAUR, SFT2D2, SHC1, SLC38A6, SRSF2, SUCLG2, SYT2, THRA, USF2, USP33, ZNF8

Column: NIHMS377161-supplement-14.pdf-198-GAB1
Genes (28): APOBEC3F, APOBEC3G, BRSK2, CELF3, CEP295, DNASE2, DST, EEF1AKMT2, FEZ2, FNBP1L, GLUL, GRB2, H2AC6, KANSL1L, NECAB2, NRXN3, PEX1, PRDX2, PTPRF, RNASEH2B, RNF126, SEC31A, SEMA6A, SON, STAM2, TM4SF1, ZNF280B, ZNF451

Column: NIHMS377161-supplement-14.pdf-199-COL3A1
Genes (7): DNM1, GTF3A, NRIP2, RBM10, RXRB, TOX3, TTC22

Column: NIHMS377161-supplement-14.pdf-200-RBMS1
Genes (18): CDH22, CEP152, CNTNAP2, DOCK10, EXOSC8, HLA-DRB1, HLA-DRB4, IQCK, ITGA6, NAAA, PABPC1, PGF, PI4K2A, PRKCA, RPL35A, TIMM17A, TTC28, UMPS

Column: NIHMS377161-supplement-14.pdf-201-Unnamed_1
Genes (27): ACP1, ARHGAP33, CADM4, DOCK9, EMC3, EMX1, EXPH5, GJB3, IGSF9B, LARP7, LFNG, MRTFA, PCDH1, PHTF1, PHTF2, PICALM, PIGC, POGZ, RCAN1, SLC8A2, SOD2, SPTAN1, SULT1A1, WDR62, WFDC8, ZNF273, ZXDB

Column: NIHMS377161-supplement-14.pdf-202-Unnamed_1
Genes (26): ADCY1, ASTN2, ATP8B3, CACNB2, CBARP, CD8B, CFHR1, CTBP2, EFR3B, FGFR1, GSTM1, HLA-A, MAP1A, MED24, MYH15, NKTR, NTRK3, OS9, PELP1, POU2F3, RUNDC3B, SPG21, SZT2, TNNT2, TPSAB1, ZNF44

Column: NIHMS377161-supplement-14.pdf-203-LPCAT4
Genes (15): AFF1, BEX4, BTG3, EXOC6B, HSDL2, IHH, LOX, MAP7, SFTPC, SNTB1, STOML2, SUMO4, TAX1BP3, TRAF3IP2, ZCCHC14

Column: NIHMS377161-supplement-14.pdf-204-Unnamed_1
Genes (22): APOBEC3G, BTN2A1, CTAGE4, DIP2A, DIRAS3, ESR1, FANCA, GABRA5, HOMER3, IBA57, IL1R1, KHDRBS2, LARGE1, MAP2K3, MYCL, PTCRA, PYGO1, RIOK3, SAMD4A, TSC22D2, WDTC1, ZNF780B

Column: NIHMS377161-supplement-14.pdf-205-LOC653188
Genes (18): BCAT2, BRF1, CFTR, DDX27, DLX2, FBXW12, FLG, GGTLC3, GPAA1, GYG2, KDM4B, MAST2, MPPED2, PRIM2, PRNP, SEC16A, SMC4, TFAP2B

Column: NIHMS377161-supplement-14.pdf-206-WEE1
Genes (19): ANKRD53, AP2A2, ATP2B1, CYFIP2, FAS, FUS, GORASP1, IGFALS, MPHOSPH9, MYH7B, PARP2, PHF3, PLD1, SMARCA4, SNRPA1, SUCLG2, THBS1, USF2, ZNF93

Column: NIHMS377161-supplement-14.pdf-207-Unnamed_1
Genes (6): DUOX1, PLXNB1, PSG3, PTGS1, SHANK2, SNX13

Column: NIHMS377161-supplement-14.pdf-208-
Genes (5): ATP11A, GUCA1B, MTCL2, SCAPER, TNPO2

Column: NIHMS377161-supplement-14.pdf-209-NCLN
Genes (17): ABCC10, AFDN, ARFGEF2, ATP2B3, CA12, FNDC3A, GNAO1, GULP1, NAGLU, NPIPB7, PLA2G5, PLIN2, SNRNP40, SPTBN1, SYT12, TFR2, ZNF277

Column: NIHMS377161-supplement-14.pdf-210-TRIM2
Genes (21): AGA, ARFRP1, BCL6, CD44, CUL4B, DAXX, DIPK1A, DLG1, DXO, FBXW10B, GRN, IGHMBP2, OAZ1, PDGFB, POLE, RAPGEF2, RHOBTB3, TBC1D9B, TCF7L2, TIMCC, TMX4

Column: NIHMS377161-supplement-14.pdf-211-Unnamed_1
Genes (20): ATP2B2, DKC1, FADS3, FRMD4B, ITGB1, L3MBTL1, MAP2K7, MAP3K4, MAPK8IP3, NEU3, PDIA2, RIMS1, SLC7A8, SPEF1, SV2C, SYNJ2, TBCB, TOR1AIP1, TRIOBP, WWC1

Column: NIHMS377161-supplement-14.pdf-212-RBM9
Genes (27): ADGRD2, ADORA1, AQP6, B2M, CLTA, DGKB, ESS2, FAS, GCN1, HACL2, IL1RN, LAMB2, LPXN, MCM5, PLCL2, POLR2C, PTBP1, RARA, SERPINB13, SLC2A3, SMPD1, SYDE1, TGIF2, TMEM115, TTLL12, WDHD1, XRCC3

Column: NIHMS377161-supplement-14.pdf-213-NR3C1
Genes (16): AKR7A3, BAIAP3, BOP1, CD24, FBXL18, HOXB9, ITGA7, NPHP4, POU6F1, PPP1R13B, RTEL1, SEC14L4, SIGLEC8, VAC14, YIPF3, ZSWIM8

Column: NIHMS377161-supplement-14.pdf-218-87
Genes (13): B4GALT1, CCL2, EPHB4, HDGFL3, HTR3A, KLK13, LAD1, MAG, RREB1, SLC6A2, TCF3, TOX3, ZMYND10

Column: NIHMS377161-supplement-14.pdf-221-Unnamed_0
Genes (22): ABO, ATP8B2, CD58, CDKL5, CHRNA4, CMC4, COL4A3, DRD2, HLA-DOA, HNF4A, HTR4, IKZF1, LDB3, LMNB2, MICU1, PASK, PDE1C, RRP12, ST14, TAL1, TP53I11, XPNPEP2

Column: NIHMS377161-supplement-14.pdf-222-ATP5O
Genes (20): AGER, COL11A2, CXCR4, EPOR, FASN, GAP43, HOXB7, IRF4, KPNB1, MFN1, NPAS1, NTN3, PCDH11Y, PLEC, RDH11, SNRPA1, SOX15, SPN, TPSB2, USP22

Column: NIHMS377161-supplement-14.pdf-223-ETV1
Genes (20): ACAN, AMACR, APOA1, CTH, CXCR3, CYP2B6, DMPK, GNAS, HERPUD1, HOMER2, IGL, KIAA0930, LDLR, MUC4, PHTF2, SIGLEC7, SMOX, TTC39A, UBXN7, ZFX

Column: NIHMS377161-supplement-14.pdf-228-Unnamed_1
Genes (20): ABCA6, AGRN, CALCA, CD22, COL1A1, COX7C, HLA-E, IDS, IFIT2, LIMK2, MAG, MYRF, NCKAP1, RAP1GDS1, STK17B, TACC1, THRA, TNXB, USP33, ZNF227

Column: NIHMS377161-supplement-14.pdf-229-GRIK5
Genes (24): ARVCF, ATP6V0A2, CACNA1S, CD44, CDH8, CRX, GRIN2C, GSPT1, HUS1, MDFIC, MILR1, MYH14, NEBL, NFATC2IP, NXPE3, OLFML1, ORAI2, RAB40B, SKIL, SLC34A1, SMC1A, SOS2, TRPA1, ZNF675

Column: NIHMS377161-supplement-14.pdf-230-Unnamed_0
Genes (22): CNPY4, EIF2AK1, EIF3L, FUT7, IL27RA, MYH14, NAMPT, PLEKHA2, PTPN1, RPLP2, RTF2, S100A6, SEC61A1, SERBP1, SLC16A3, SMARCA2, ST3GAL2, STMN1, TEK, TMBIM1, TMSB10, WDR6

Column: NIHMS377161-supplement-14.pdf-231-NAMPT
Genes (27): CDC50A, COXFA4, GALNT2, GPS1, GSTK1, ILF3, JPT1, LARS1, NDFIP1, NPLOC4, NUCKS1, PERP, PIGT, PNRC2, PRMT5, RAB31, RPL7A, RPS26, RTRAF, SERF2, SLC39A1, SNX5, TMEM43, TMEM50A, TRIM44, TRMT112, YPEL5

Column: NIHMS377161-supplement-14.pdf-232-YTHDF2
Genes (29): ARFGAP1, ARPC4, BACE2, CDC27, CMPK1, CTDSP1, CYBRD1, DDX41, EMC3, GNL3, GPBP1L1, GTF3C5, IPO9, MIF, NAT10, PIAS1, PREB, PRELID3B, RBM8A, RNF130, SDF4, SLC39A9, SUPT16H, SYNCRIP, TFG, TNS3, UBE2J1, USP39, WBP11

Column: NIHMS377161-supplement-14.pdf-233-PARVA
Genes (31): AKIRIN1, BACE1, BAG3, C19orf53, CYRIB, DCAF6, DSG2, DUS1L, DYNLRB1, EMC7, ERBIN, FXYD6, IARS2, KCMF1, LIMA1, MAN1A2, MAP7D1, MLX, MRPL42, MRPS35, MRPS7, POMGNT1, PPP6R3, PTCD3, RTL8A, RUSF1, SAE1, STUB1, TMEM214, TOLLIP, VPS4A

Column: NIHMS377161-supplement-14.pdf-234-VKORC1
Genes (31): BCL2L13, CCNB1IP1, CFAP20, CHCHD3, CNOT6, DCXR, DHRS4L2, ELOVL1, ENOPH1, FAM53C, FKBP3, FOXN3, GIT1, GMPR2, HGSNAT, MPC1, MRPL15, MRPS2, NIBAN1, NOSIP, NUP85, PDXK, PHF3, POLR3E, RIPOR1, RPS27L, SQOR, TCEAL9, TSPAN13, TTC19, ZNF22

Column: NIHMS377161-supplement-14.pdf-235-SNN
Genes (33): AGFG1, AGPAT5, AKAP8L, ANKRD10, ARGLU1, AZI2, COMMD3, CUEDC2, DMAC2, EMC8, FAF1, FIS1, FXYD5, GMPPA, MEA1, MKRN2, NDC1, NUSAP1, OSBPL9, PRPF38B, PRPF40A, PTGES2, PTMS, RBM47, RRAGC, SLC38A2, SORBS1, TEX2, TMEM165, TMEM9B, USB1, WDR41, ZDHHC3

Column: NIHMS377161-supplement-14.pdf-236-IFT57
Genes (31): ARL5A, CARS2, CCDC25, CCDC92, CFAP298, CMAS, COQ8A, DDRGK1, GATAD2A, GLT8D1, GSDMD, HMG20A, HMOX2, INF2, IP6K2, MFSD1, MRPS34, NFYB, NIF3L1, RAB25, RETSAT, REXO2, SCAMP2, SPATA20, SRPRB, TEX10, TRIB3, TSR1, UBE2O, UQCR10, WDR26

Column: NIHMS377161-supplement-14.pdf-237-OSTM1
Genes (29): ALG5, APPL2, ATG101, C1QA, CNOT7, DHX32, FAM111A, FYCO1, GTPBP4, ING4, KMT5B, MKNK2, MOCS2, NAGK, NDUFB2, NDUFB4, NKIRAS2, NR1H2, NUBP2, NUP54, OXR1, PRICKLE4, PRKD3, RUFY1, SAR1B, SCPEP1, SLC66A2, STMN3, TMEM258

Column: NIHMS377161-supplement-14.pdf-238-POLR1D
Genes (31): ANKZF1, BCCIP, C11orf24, CAMK2N1, CDK5RAP1, DIDO1, DROSHA, GALNT7, H2AC18, IPO4, KRCC1, LGR4, MINDY3, NAV2, NDUFB11, NLK, OSBPL11, PAGR1, PARL, PELI1, PRKAG2, RABGEF1, RMND5B, SECISBP2, SLX1B, SMAD3, SNAP29, SS18L2, STYXL1, TACC3, UBA5

Column: NIHMS377161-supplement-14.pdf-239-FAM160B2
Genes (28): AKTIP, CARHSP1, CDCA4, COMMD8, CRELD2, ERMP1, FAM204A, FANCL, GMNN, GTF3C3, HAUS4, KIF4A, LRRFIP2, METTL17, MRPL22, MRPS18A, MRPS30, NRSN2, PGLS, RAB22A, RWDD2B, S100PBP, SFXN1, TIMM8B, TMEM176A, TNFRSF12A, TYW1, ZWILCH

Column: NIHMS377161-supplement-14.pdf-240-TRIAP1
Genes (32): ABT1, COMMD10, DAZAP1, DNAJC1, DNMT3A, FAM222B, FBXO3, GID8, GMCL1, GPN3, GREM1, GTF2IRD1, HEBP1, KANK2, MACROH2A2, MED28, MUS81, NENF, PLBD1, PROSER1, RBM26, RNF216, RPAP1, RPF1, SHFL, SIL1, SLC48A1, SMARCAL1, SNX10, TMEM242, TMUB2, VPS33B

Column: NIHMS377161-supplement-14.pdf-241-YARS2
Genes (30): AGBL5, ALAD, ARHGEF3, BBS1, BPNT2, COLGALT1, E4F1, ENY2, ERO1A, IFT46, JADE1, KLF11, MAP1S, MRS2, PAXBP1, PLPPR2, PNPO, POMT1, RNF38, SLC35C1, SMG8, TCIM, THAP7, THYN1, TMEM134, TMEM14A, TRPS1, WDR12, WDR59, XPO4

Column: NIHMS377161-supplement-14.pdf-242-RCL1
Genes (30): ABHD4, ANAPC1, ATP13A2, C1orf115, CPPED1, DHDDS, DHX35, DTL, DUSP12, ECHDC2, HAUS6, HEATR1, IER5, JMJD4, KCTD15, LRRC40, LYRM4, MIIP, MRPL39, NDUFA3, NIT2, PSD3, REC8, RESF1, RFWD3, TBC1D13, TCTN1, TEX264, URGCP, ZDHHC7

Column: NIHMS377161-supplement-14.pdf-243-TRIT1
Genes (32): ACTR8, ATG7, ATP5IF1, AVPI1, CRTC3, DRAM1, FNDC3B, HEMK1, HYPK, LARP6, LHFPL6, LRRC8D, MAN1B1, MECR, MKS1, NAA60, NCAPG, NSG2, NUP37, PCTP, PHLDA3, PIGG, PTBP2, PUS1, RHBDF1, S100A14, SLC25A15, SMO, SPON2, VPS28, WASHC3, YRDC

Column: NIHMS377161-supplement-14.pdf-244-MUC13
Genes (28): ABHD5, CCDC51, CDK5RAP3, CHMP6, CIAO3, CNIH4, GINS3, GRAMD2B, HJURP, LACTB2, LXN, MSL2, OGN, P3H2, PDGFC, PDLIM4, PTRH2, RAB29, RGCC, RNF138, RNF43, SEC22A, SNX24, SYBU, TGIF2, TSPAN15, UTP6, ZNF544

Column: NIHMS377161-supplement-14.pdf-245-TAPBPL
Genes (31): ACP6, ATAD2, BSPRY, C14orf132, CHFR, COQ6, DHRS11, EPS8L1, FERMT1, FHL3, GIMAP5, IFT22, KIF20A, MSRB2, NT5DC3, NUP107, ORAI2, RRP1, SAYSD1, SCML1, SIDT2, SLC8B1, SPCS3, TAF1D, TAPBPL, TMEM62, UGGT2, UPF3B, VAV3, WWC2, ZNF574

Column: NIHMS377161-supplement-14.pdf-246-KCTD9
Genes (29): ACTR3B, ASB13, ASB8, ASRGL1, CEP192, CHD7, DEPTOR, DSE, EGFL7, ESF1, FCGRT, IGF2BP2, MAP3K20, MTARC1, NADSYN1, PLSCR3, PNMA8A, POLR3K, PPP1R13L, RPAP3, RPL26L1, SLC35F2, TESC, THOC6, TNFRSF21, TNS1, TPRA1, TRIM39-RPP21, UBE2D4

Column: NIHMS377161-supplement-14.pdf-247-GON4L
Genes (31): ANO10, ARID1A, ARMH3, CCDC59, CENPU, CERS4, CHST12, CNNM4, CTBS, EHD3, FBXO5, FBXW2, FOSL2, GALNT12, HSPB7, INTS8, METTL22, NETO2, NF2, NOTCH1, PAK1IP1, PIP4K2C, PLSCR4, SIRT1, SLC37A1, TLCD3A, TMEM177, WDR3, YEATS4, ZNF768, ZNHIT6

Column: NIHMS377161-supplement-14.pdf-248-MTPAP
Genes (31): ARAP3, ARID3B, ATF7IP, BRF2, C1RL, COL5A3, CUTC, DCAF10, DDX60, DSCC1, FASTKD1, FHOD3, HEATR6, HOXC10, MANEA, MIS18A, MRM3, MYO5C, NDUFAF4, PLCXD1, PNKP, QRSL1, REX1BD, RMI1, SLC2A8, TFPT, TMEM140, TMEM59L, TMPRSS4, TUT1, WDR91

Column: NIHMS377161-supplement-14.pdf-249-NUP43
Genes (32): ANKHD1, ARMC7, ARMC8, ASPN, BCL7C, C1orf35, CD248, CEP70, CORO7, CTPS2, FASTKD5, HIPK2, INAVA, IPPK, LAGE3, LDAH, LYVE1, MORC4, NPR3, NSD1, NSMCE4A, ORC6, PARP8, PID1, PKNOX2, PLAC8, RASAL2, RCN3, RNF121, RNF141, TMEM267, ZNF668

Column: NIHMS377161-supplement-14.pdf-250-SS18
Genes (30): ADAP1, ADGRL1, ADGRL4, AMBRA1, ATG2B, C2orf42, C3orf18, CKLF, DBR1, DDX54, DUSP26, ESRP1, FKBP11, GAR1, LMF1, MFF, MRPL11, NAA15, NMRK1, PDLIM2, PHF10, PITPNC1, RASL11B, SPAG16, THG1L, THSD4, TRMT13, TTI2, WDCP, ZNF232

Column: NIHMS377161-supplement-14.pdf-251-C14orf104
Genes (30): BRIX1, CACFD1, DACT1, EMC9, FSD1, GTF3C4, HSPA14, IFIH1, NARS2, PRR5, RAB8B, RASL12, RHBDF2, SCG3, SCUBE2, SEMA4G, SIRT5, SLC39A4, SLC41A3, SRR, TFB1M, TMBIM4, TMEM160, TWSG1, UBAP2, USP18, WDR70, ZBTB38, ZBTB7A, ZNF408

Column: NIHMS377161-supplement-14.pdf-252-PGBD5
Genes (29): CAAP1, CCNJL, CDK12, CEP63, CHAC1, EGLN3, ETNK2, FKBP10, FLRT3, GALNT14, GEMIN8, GLTP, IL17RB, MOB3B, MRPL46, OGFOD3, PAQR6, PIGV, PPP2R3B, SCRN3, SPHK1, TGS1, THUMPD2, TIPIN, TMEM185B, TRIM62, TSPAN12, ZNF331, ZNF654

Column: NIHMS377161-supplement-14.pdf-253-OGDHL
Genes (31): AK5, B3GNT2, BRWD1, C1GALT1C1, CENPQ, CEP76, CLN8, CNTNAP2, DDX31, DOCK10, DTWD1, ELAC1, FBXO2, FLVCR2, GPRC5C, IL18BP, KCNMB4, KIF15, KLHDC8A, MAP3K6, MICALL2, MSRA, MYO19, NABP1, NIN, OBI1, OLA1, PDGFD, RBM15, TMEM204, ZNF219

Column: NIHMS377161-supplement-14.pdf-254-BOLA1
Genes (32): AEN, AKT3, AVEN, CAMKV, CNTNAP1, DERL1, DPM3, EBI3, ELMO3, ESRP2, EXOC2, FKBP14, GAREM1, GRHL2, GTPBP1, KLF2, MTERF3, NAA16, NAP1L2, NHEJ1, NHLRC2, NUDT15, PGS1, POLH, PRR11, RAB38, RPRM, SCARA3, TMEM45A, TNFRSF25, TRPM4, USE1

Column: NIHMS377161-supplement-14.pdf-255-SULT4A1
Genes (30): APOA2, BCOR, C1GALT1, C3orf52, CA14, CCNJ, CENPO, CHIC2, CUEDC1, EGFL6, EVC, FA2H, FAT4, HCFC2, LRRK1, MSRB2, NKAIN1, NSUN3, OSGIN1, PAK6, POLR3B, PORCN, PXMP4, RIC8B, RIN3, RUBCNL, SNAI1, TMEM127, TTC13, WFDC1

Column: NIHMS377161-supplement-14.pdf-256-RAD54B
Genes (31): ADA2, ANGPTL2, B3GAT1, BCL11A, BCL11B, BMP2K, BORA, C1orf54, CDKN1C, CEP72, CLCF1, CLIC3, DSN1, EAF2, ENOX1, GCNT3, HUNK, KCTD14, NEK11, PALB2, PBLD, POLQ, RSRC1, SEC61A2, SH2D3A, SLC47A1, SVEP1, TRPV4, WDR5B, ZFP64, ZNF267

Column: NIHMS377161-supplement-14.pdf-257-CENPN
Genes (30): ABCA7, ACTR5, ARMC9, ATP13A3, CEP85, CHST11, CLSPN, COPZ2, DPH5, IRAK4, KCNK5, LRP12, MAP7D3, NCAPG2, NINJ2, OGFRL1, PDF, PDZK1IP1, PLEKHF1, RAB20, RAB26, RWDD1, SLC35G2, SYNE3, THAP10, TMC5, TMEM50B, TSEN2, WDR25, ZMAT3
